Paper: PMC12769604 (part 1 of 3)
Source: Rummagene, which extracts columns of genes from supplementary tables. Genes are given as human symbols even where the study used another organism, and not in the table's order.

Column: 13402_2025_1147_MOESM5_ESM.xlsx-Table_S3_1-Scissorhighexpressed-Scissor; 13402_2025_1147_MOESM6_ESM.xlsx-Table_S4_3_Venn-Scissor_high_expressed
Genes (1678): A1BG A1CF A2M AADAC AAMDC AAMP AASS AATF ABAT ABCA1 ABCA5 ABCB4 ABCC3 ABCC9 ABHD2 ABHD3 ABHD5 ABRACL ACAA1 ACACB ACADS ACADSB ACADVL ACAT1 ACAT2 ACMSD ACO1 ACOT13 ACOX1 ACP1 ACSL1 ACSL4 ACSM2A ACSM2B ACSM5 ACTB ACTG1 ADAR ADGRA3 ADGRG6 ADH1B ADH1C ADH4 ADH6 ADI1 ADIRF ADM ADRM1 AFM AFP AGPAT3 AGT AGXT AGXT2 AHCY AHNAK AHSA1 AHSG AIP AK2 AK3 AKAP13 AKAP9 AKR1A1 AKR1B1 AKR1B10 AKR1C1 AKR1C2 AKR1C3 AKR1D1 AKR7A2 AKR7A3 ALAD ALDH1A1 ALDH2 ALDH3A1 ALDH3A2 ALDH4A1 ALDH5A1 ALDH6A1 ALDH8A1 ALDOB ALKBH7 AMBP AMDHD1 AMFR AMN ANAPC16 ANG ANGPTL3 ANGPTL4 ANGPTL8 ANKRD12 ANO1 ANP32A ANP32B ANP32E ANXA1 ANXA2 ANXA4 ANXA5 AOX1 AP1M2 AP1S1 AP2M1 APCS APEX1 APMAP APOA1 APOA2 APOA5 APOB APOC1 APOC2 APOC3 APOE APOF APOL6 AQP3 AR ARF1 ARF4 ARFGAP3 ARG1 ARGLU1 ARHGDIB ARHGEF12 ARL1 ARL4A ARL4C ARL4D ARL5A ARL6IP1 ARPC3 ARPC5 ARRDC3 ARSD ASAH1 ASGR1 ASGR2 ASH1L ASL ASPDH ASPG ASPH ASPM ASPSCR1 ASRGL1 ASS1 ATF3 ATG3 ATIC ATOX1 ATP11A ATP13A3 ATP1B1 ATP1B3 ATP5F1A ATP5F1B ATP5F1C ATP5F1D ATP5F1E ATP5IF1 ATP5MC1 ATP5MC2 ATP5MC3 ATP5ME ATP5MF ATP5MG ATP5MJ ATP5MK ATP5PB ATP5PD ATP5PF ATP5PO ATP6AP2 ATP6V0B ATP6V1C1 ATP6V1F AURKA AZGP1 AZIN1 B3GAT3 B3GNT5 B4GALT1 BAAT BACE2 BAG2 BAG3 BANF1 BCAP29 BCAS2 BCHE BCL10 BDH1 BEX3 BHLHE40 BHMT BIRC2 BIRC5 BKGD BLOC1S1 BLVRA BNIP3 BNIP3L BOK BPTF BRI3 BRIX1 BSG BTF3L4 BTG1 BTG3 BUB3 BUD23 BUD31 C12orf57 C12orf75 C1R C1RL C1S C1orf115 C2orf72 C3 C4BPA C4BPB C5 C6 C6orf62 C8G C8orf82 C9 CA2 CACYBP CALM2 CALR CALU CAMK1 CANX CAP1 CAPZB CAT CAV2 CBR1 CBR4 CBX1 CCDC28B CCDC34 CCDC47 CCDC57 CCL16 CCL20 CCL4 CCNB1 CCNB2 CCND1 CCNI CCNL1 CCS CCT2 CCT3 CCT4 CCT5 CCT6A CCT7 CCT8 CD109 CD14 CD151 CD24 CD302 CD47 CD59 CD63 CD81 CD99 CDC123 CDC20 CDC42 CDCA7L CDH1 CDK1 CDK2AP2 CDK4 CDKN2A CDKN2C CDKN3 CDO1 CEBPB CEBPG CELF1 CENPF CENPK CENPM CENPN CENPW CENPX CES1 CFB CFDP1 CFHR1 CFHR5 CFI CFL1 CFLAR CHCHD10 CHCHD2 CHCHD3 CHCHD5 CHI3L1 CHN2 CHORDC1 CHP1 CHPT1 CHURC1 CIAO2A CIAO2B CIDEB CIRBP CISD3 CKB CKS1B CKS2 CLDN3 CLDN4 CLDN7 CLGN CLIC1 CLMN CLPTM1L CLRN3 CLTA CLTB CLUH CLYBL CMTM6 CNBP CNGA1 CNIH1 CNKSR3 CNN3 CNOT6L COA7 COBLL1 COCH COG3 COL18A1 COL27A1 COMMD4 COMMD6 COMMD7 COMMD9 COMT COPE COPS3 COPS6 COPS9 CORO1B COX17 COX5B COX6A1 COX6B1 COX6C COX7A2 COX7B COX7B2 COX7C COX8A COXFA4 COXFA4L2 COXFA4L3 CP CPB2 CPEB4 CPN2 CPNE1 CPS1 CPT1A CREM CRLS1 CRYL1 CSAG1 CSNK2B CSRP2 CST3 CSTA CSTB CTAG2 CTDSP2 CTH CTHRC1 CTNND1 CTSA CTSB CTSD CTSS CXADR CXCL1 CXCL2 CXCL3 CXCL6 CXCL8 CXCR4 CYBA CYCS CYP1A2 CYP27A1 CYP2A6 CYP2A7 CYP2B6 CYP2C18 CYP2C8 CYP2C9 CYP2E1 CYP39A1 CYP3A4 CYP3A5 CYP4A11 CYP4A22 CYP4F2 CYP4F3 CYP4V2 CYP7A1 CYP8B1 CYRIB CYSTM1 DAB2 DAD1 DARS1 DBI DCAF11 DCAF13 DCAF6 DCAF8 DCDC2 DCTN2 DDAH2 DDIT3 DDOST DDT DDX17 DDX21 DDX24 DDX27 DDX39A DDX49 DEFB1 DEGS1 DEK DENR DEPP1 DERL1 DEXI DGAT2 DGCR6L DHCR24 DHCR7 DHFR DHRS2 DHTKD1 DIAPH1 DIO1 DKC1 DLK1 DMAC1 DMGDH DNAJA1 DNAJB1 DNAJB11 DNAJB4 DNAJC15 DNAJC19 DNAJC25 DNAJC8 DNMT1 DNTTIP2 DPP4 DPYS DRAP1 DTYMK DUSP1 DUSP23 DUT DYNLL1 DYNLRB1 DYNLT3 EBP EBPL ECHDC1 ECHDC2 ECHDC3 ECHS1 ECI1 ECT2 EEF1AKMT4 EEF2 EFNA1 EGFL7 EGFR EGLN3 EGR1 EHHADH EI24 EIF1 EIF1AY EIF1B EIF2S1 EIF2S2 EIF3A EIF3H EIF3I EIF4A2 EIF4A3 EIF4EBP1 EIF4EBP2 EIF5 EIF5A2 EIF6 ELF1 ELF3 ELL2 ELOB ELOC EMC2 EMC3 EMC7 ENAH ENDOG ENO1 ENPP1 EPAS1 EPB41L4B EPCAM EPHX1 EPRS1 ERGIC1 ERI3 ERO1A ERP29 ERRFI1 ESF1 ESRRA ETFB ETFDH ETNK1 ETNK2 EVL EZR F11 F11R F12 F5 F7 F9 FABP5 FADS1 FADS2 FAM111B FAM120A FAM133A FAM13A FAM20A FAM20C FAM229B FAM3C FARP1 FBP1 FBXO2 FCF1 FCGRT FDFT1 FDPS FDX1 FEN1 FGA FGB FGF21 FGFR3 FGL1 FIS1 FKBP3 FKBP4 FKBP5 FLOT1 FMO3 FMO5 FN1 FNBP1 FNDC3A FNDC4 FNIP2 FOS FOXO1 FOXO3 FRG1 FTCD FTH1 FTL FUCA2 FUNDC2 FUOM FURIN FXN FXR1 FXYD1 FXYD3 FYN FYRD1 G0S2 G3BP2 G6PC1 G6PD GABARAPL1 GADD45A GADD45G GALE GALK1 GAMT GAPDH GATM GBP2 GC GCC2 GCDH GCH1 GCHFR GCSH GDF15 GDI2 GGCT GGCX GGH GHR GJB1 GLDC GLO1 GLRX GLRX2 GLRX3 GLS2 GLUD1 GLUL GLYAT GLYATL1 GLYCTK GMPS GNAI3 GNAS GNE GNG5 GNL3 GNMT GON7 GOT1 GOT2 GPAA1 GPC6 GPD1 GPI GPLD1 GPS1 GPT GPT2 GPX1 GPX2 GPX4 GRHPR GSS GSTM3 GSTZ1 GTF2H5 GTPBP4 GTSF1 GUCA2B GUCD1 GUSB H1-0 H2AC6 H2AJ H2AZ1 H2AZ2 H3-3A H3-3B H4C3 H6PD HAAO HADH HADHB HAGH HAL HAMP HAO2 HCFC1R1 HDAC1 HEBP2 HERPUD1 HES1 HEXA HEXB HGD HGFAC HIBCH HILPDA HINT2 HIPK2 HJV HLA-B HLA-C HLA-DRB1 HLA-F HLF HLTF HM13 HMGA1 HMGB2 HMGB3 HMGCS1 HMGCS2 HMGN1 HMGN2 HMGN3 HMMR HMOX1 HNF4A HNRNPA2B1 HNRNPA3 HNRNPAB HNRNPR HNRNPU HOMER2 HOOK2 HPD HPGD HPN HPR HPX HRCT1 HRG HSD11B1 HSD17B10 HSD17B13 HSD17B6 HSP90AA1 HSP90AB1 HSP90B1 HSPA1A HSPA1B HSPA4 HSPA5 HSPA6 HSPA8 HSPA9 HSPB1 HSPD1 HSPE1 HSPH1 HTATIP2 HYI ICA1 ICAM3 ID2 IDI1 IDS IER2 IER3 IFI27 IFI27L2 IFI6 IFIT2 IFITM2 IFITM3 IFRD1 IFT25 IGF1 IGF2 IGF2R IGFALS IGFBP1 IGFBP2 IGFBP3 IGFBP4 IGFBP7 IL13RA1 IL1RAP IL32 IL6R IL6ST ILF2 ILK IMPDH2 INSIG1 INSIG2 INSR IPO7 IQGAP2 IRF1 IRS2 ISCU ISG20 ITGB1BP1 ITIH1 ITIH2 ITIH3 ITIH4 ITM2B IVD JMJD6 JPT1 JUN JUND KDELR1 KGD4 KIF1C KIF22 KISS1 KLF10 KLF13 KLF15 KLF2 KLF6 KLF9 KLKB1 KPNA2 KPNB1 KRT10 KRT18 KRT19 KRT8 KRTCAP3 LACTB2 LAD1 LAGE3 LAMP1 LAMTOR2 LAP3 LAPTM4B LARP1B LARP6 LARP7 LCAT LCN2 LCP1 LDHA LECT2 LGALS4 LGR4 LIPC LMAN2 LMO7 LONP2 LPGAT1 LRG1 LRP1 LRRC42 LRRC59 LSM2 LSM4 LTB LY6E LY6K LY96 LYSET LYZ LZIC MACROH2A1 MAD1L1 MAD2L1 MAD2L2 MAEL MAF MAFF MAGEA12 MAGEA3 MAGEA6 MAGOH MAL2 MAN1A1 MAN2A1 MANF MAOB MAP1LC3A MAP1LC3B MAP2K1 MAP3K20 MAPRE1 MARCKS MARCKSL1 MASP2 MAT1A MBL2 MBNL3 MCCC2 MCEE MCL1 MCM4 MCM7 MCRIP1 MCRIP2 MDH1 MDK MDM2 MDM4 MEAF6 MED10 MED8 MESD METRN METTL23 METTL26 MFSD2A MGMT MGST1 MGST2 MICOS10 MICOS13 MID1IP1 MIDN MIMS2 MKI67 MKKS MKLN1 MLXIPL MMP24OS MPC1 MRPL1 MRPL13 MRPL18 MRPL21 MRPL23 MRPL34 MRPL41 MRPL47 MRPL54 MRPL57 MRPL58 MRPS15 MRPS18B MRPS18C MRPS21 MRPS23 MRPS33 MRPS7 MRTO4 MSRB1 MST1 MT-ATP8 MT-CYB MT-ND2 MT-ND3 MT-ND4L MT-ND5 MT-ND6 MT1A MT1F MT1H MT1M MT1X MT2A MTARC2 MTCH1 MTCH2 MTDH MTIF3 MTLN MXD4 MYC MYCBP2 MYL12B MYLK MYO1B N4BP2L1 N4BP2L2 NAA10 NAA20 NAA38 NADK2 NANS NAP1L1 NAP1L4 NARF NARS1 NASP NAV2 NAXE NBEAL1 NDC80 NDRG1 NDRG2 NDUFA1 NDUFA11 NDUFA13 NDUFA2 NDUFA3 NDUFAF3 NDUFAF8 NDUFB1 NDUFB2 NDUFB3 NDUFB4 NDUFB7 NDUFC1 NDUFS7 NDUFS8 NDUFV1 NDUFV3 NEDD9 NELFE NENF NEU1 NEU4 NFATC3 NFIA NFIC NFKBIA NFKBIZ NHERF1 NHERF2 NHP2 NIFK NIPSNAP1 NMB NME1 NMRAL1 NMT1 NMT2 NNMT NNT NOL7 NOLC1 NONO NOP53 NOP56 NOP58 NPC2 NPM1 NPM2 NR1I3 NR2C2AP NR2F2 NR2F6 NR3C1 NR5A2 NRAS NRBP1 NRDC NSFL1C NSMCE2 NSUN6 NTHL1 NUCB2 NUCLEOLIN NUDT5 NUDT8 NUF2 NUPR1 NUSAP1 NUTF2 OAF OASL OAT OCIAD2 OLA1 ONECUT1 OPTN ORM1 ORM2 OSBP OSGIN1 OST4 P4HB PA2G4 PABPC1 PACSIN2 PAFAH1B3 PAGE2 PAH PAICS PAIP2B PAK1IP1 PANK1 PAPOLA PAPSS2 PARP14 PBK PBLD PCK1 PCK2 PCLAF PCM1 PCNA PCSK6 PCYOX1 PDAP1 PDCD10 PDE3B PDE4DIP PDHA1 PDIA3 PDIA6 PDK4 PDLIM5 PDRG1 PDXDC1 PDZD11 PDZK1IP1 PEF1 PEG10 PEMT PET100 PFDN2 PFN1 PGAM1 PGAM2 PGK1 PGLYRP2 PGPEP1 PHAX PHB1 PHGDH PHPT1 PHYH PID1 PIGR PIK3R1 PILRB PIN4 PIPOX PIR PKIB PKM PLA2G12A PLA2G2A PLAAT3 PLCG2 PLCXD2 PLG PLGLB1 PLGLB2 PLIN2 PLIN3 PLIN5 PLOD2 PLP2 PLPP3 POLR2H POLR2I POLR2L POLR3GL POMP PON1 PON2 PON3 POR PPA1 PPARGC1A PPDPF PPIA PPIB PPIL1 PPM1G PPP1CA PPP1CC PPP1R15A PPP1R16A PPP1R1A PPP1R3B PPP2R1B PPP2R5C PRAP1 PRDX1 PRDX5 PRDX6 PRELID1 PRG4 PRKAB2 PRKAG2 PRKDC PRMT1 PROC PRODH2 PROS1 PROX1 PRPF6 PRPSAP1 PRXL2A PSD4 PSMA3 PSMA5 PSMB2 PSMB3 PSMB5 PSMB7 PSMB9 PSMC2 PSMC3 PSMC4 PSMC5 PSMD11 PSMD12 PSMD13 PSMD14 PSMD2 PSMD4 PSMD8 PSMF1 PSPH PTGES3 PTGR1 PTMA PTMS PTRHD1 PTS PTTG1 PUF60 PUM3 PURA PXMP2 PYCARD PYURF QDPR QSOX1 R3HDM2 RAB10 RAB13 RAB14 RAB17 RAB25 RAB32 RAB4A RAB5C RAB5IF RAB7A RAC1 RACK1 RAD21 RAD23B RAD51AP1 RALA RALY RAMP1 RAN RANBP1 RAP1A RAP1B RAPH1 RARRES2 RB1CC1 RBBP7 RBCK1 RBIS RBM26 RBM39 RBM47 RBM8A RBP5 RCAN1 RCL1 RDH10 RDH16 RDX REL REX1BD RFC1 RFC4 RGN RGS14 RGS9 RHEB RHOA RHOC RIDA RIPK2 RMND5A RNF152 RNF213 RNH1 ROMO1 RORA RPL10A RPL14 RPL15 RPL17 RPL21 RPL26 RPL27A RPL29 RPL3 RPL31 RPL34 RPL36 RPL36A RPL36AL RPL39 RPL5 RPLP1 RPS10 RPS14 RPS15 RPS17 RPS25 RPS27 RPS27L RPS8 RPSA RRAGD RREB1 RRM1 RRM2 RRP7A RRP9 RSL1D1 RTCB RTL8A RTN3 RTRAF RXRA S100A10 S100A11 S100A14 S100A16 S100A4 S100A6 S100A9 SAA1 SAA2 SAA4 SAE1 SARDH SAT1 SAT2 SBDS SCARB2 SCD SCGN SDC1 SDC2 SDCBP SDF2L1 SDHC SDHD SDS SDSL SEC14L2 SEC62 SELENBP1 SELENOF SELENOH SELENOK SELENOM SELENOP SELENOS SEM1 SEMA4G SEPHS2 SERBP1 SERINC1 SERINC2 SERINC5 SERPINA1 SERPINA11 SERPINA4 SERPINB1 SERPINC1 SERPINE1 SERPINF1 SERPINF2 SERPING1 SERPINH1 SESTD1 SF3A3 SF3B2 SF3B4 SF3B6 SFN SH3BP2 SH3GLB1 SH3PXD2A SHROOM1 SIGIRR SIPA1L2 SIVA1 SLBP SLC10A1 SLC13A5 SLC15A1 SLC16A1 SLC22A1 SLC22A3 SLC22A7 SLC23A2 SLC25A1 SLC25A15 SLC25A23 SLC25A25 SLC25A39 SLC25A47 SLC25A5 SLC27A2 SLC27A5 SLC2A2 SLC2A4RG SLC35D1 SLC35F6 SLC37A4 SLC38A3 SLC38A4 SLC39A1 SLC39A14 SLC39A7 SLC3A2 SLC43A1 SLC43A3 SLC44A1 SLC50A1 SLC66A2 SLC7A2 SLCO1B3 SLCO2B1 SLIRP SLPI SMARCA2 SMC2 SMC3 SMC4 SMDT1 SMIM14 SMIM19 SMIM24 SMIM26 SMIM29 SMLR1 SMPDL3A SMS SMYD2 SNRPA1 SNRPB SNRPC SNRPD1 SNRPD3 SNRPF SNW1 SNX2 SNX7 SOD2 SON SORBS2 SORD SORL1 SOX4 SPAG4 SPATS2 SPINT2 SPON2 SPP1 SPP2 SPRYD4 SQLE SQSTM1 SRD5A1 SRGN SRPK1 SRSF3 SSB SSR3 SSR4 SSX1 ST13 ST3GAL1 ST3GAL6 ST6GAL1 STARD10 STEAP1 STEAP3 STIP1 STK24 STK4 STMN1 STMP1 STOM STOML2 SUB1 SUCLG2 SULT1A1 SULT1A2 SUMO2 SUMO3 SUN2 SUPT16H SUPV3L1 SURF1 SURF4 SYBU SYNCRIP TAF9 TAGLN2 TALDO1 TAPBP TARS1 TAT TATDN1 TBC1D2B TBCA TCEA1 TCEA3 TCEAL9 TCP1 TDO2 TENT5A TESC TFR2 TGFBR2 TGIF1 TGM2 TGOLN2 THBS1 THOP1 TIMCC TIMM10 TIMM13 TIMM50 TIMM8B TK1 TKT TLCD4 TLE1 TM4SF1 TM4SF5 TM7SF2 TM9SF2 TM9SF3 TMA7 TMCC1 TMED2 TMED3 TMED5 TMED9 TMEM106C TMEM123 TMEM141 TMEM176A TMEM205 TMEM219 TMEM220 TMEM245 TMEM248 TMEM256 TMEM258 TMEM45A TMEM50A TMEM70 TMEM86B TMEM9 TMEM97 TMPRSS6 TMSB10 TMT1A TNFRSF12A TNFRSF1A TNRC6A TNRC6B TOB1 TOMM5 TOMM7 TOP2A TOR1AIP2 TP53BP2 TP53I3 TP53INP1 TPD52 TPGS2 TPI1 TPM3 TPMT TPST2 TPT1 TPX2 TRAPPC3 TRIB1 TRIB3 TRIM16 TRIM56 TRIR TRMT112 TSC22D3 TSKU TSPAN13 TSPAN4 TSPAN8 TSPO TSTD1 TTC36 TTC38 TTC39C TUBA1B TUBA1C TUBA3C TUBA4A TUBB TUBB2A TUBB4B TUBE1 TUBG1 TUT4 TXN TXNDC12 TXNIP TXNL1 TXNRD1 TYMS UAP1 UBA2 UBA52 UBC UBE2C UBE2H UBE2I UBE2S UBE2T UBE2V2 UBL3 UBL5 UFC1 UFD1 UGDH UGT2B10 UGT2B7 UPK3A UQCR11 UQCRC1 UQCRH UQCRQ UROC1 UROD USP1 USP14 UTP11 UTP18 VAMP2 VAMP8 VBP1 VCP VDAC1 VDAC2 VDAC3 VIM VKORC1 VMP1 VNN1 VNN2 VPS25 VPS26A VPS29 WASHC3 WBP1L WDR83OS WNK3 XIAP XRCC5 XRCC6 YBX1 YIF1B YPEL3 YWHAQ YWHAZ ZBED3 ZBTB16 ZBTB7A ZC3H13 ZFAND2A ZFAND5 ZFP36L2 ZG16 ZKSCAN1 ZNF428 ZNF644 ZNF706 ZNHIT1 ZWINT

Column: 13402_2025_1147_MOESM5_ESM.xlsx-Table_S3_2_Scissor_top_100-Scissor_top_100_gene
Genes (99): ACTG1 AKR1B10 AKR1C1 AKR1C3 ANGPTL8 ANXA2 ANXA5 ASPH ATF3 ATP5IF1 BIRC5 CACYBP CCL20 CCNB1 CCT5 CCT6A CDKN3 CENPX CES1 CKB CKS2 COXFA4L2 CP CSRP2 CSTB CTSB CTSD DDIT3 ENO1 FADS1 FOS FTH1 FUNDC2 G0S2 GAPDH GDF15 GTSF1 H2AZ1 HMGN2 HSP90AA1 HSP90AB1 HSPA1A HSPA1B HSPB1 HSPD1 IFT25 JPT1 JUN KLF6 KPNA2 KRT18 KRT8 LDHA LGALS4 LY6K LYZ MAEL MARCKSL1 MDK NPM1 NUCLEOLIN NUPR1 NUSAP1 PAGE2 PGK1 PLIN2 PRDX1 PTGES3 PTMA RHOC S100A11 S100A9 SCD SEPHS2 SERPINE1 SFN SLC3A2 SOX4 SPON2 SPP1 SQLE SQSTM1 STMN1 TAGLN2 TKT TM4SF1 TMEM106C TNFRSF12A TOP2A TPI1 TPX2 TRIB3 TUBA1B TUBB TUBB4B TXNRD1 TYMS UBE2C UBE2S

Column: 13402_2025_1147_MOESM5_ESM.xlsx-Table_S3_3_Scissor-_top_100-Scissor-
Genes (88): ACSL1 ACSM2B ADIRF AFP AGXT ALDOB APOA1 APOA5 APOC3 ASS1 ATP5F1D ATP5F1E ATP5IF1 ATP5MC1 ATP5MC2 ATP5MC3 ATP5ME ATP5MF ATP5MG ATP5MJ ATP5MK ATP5PD ATP5PF ATP5PO AZGP1 BHMT C3 C4BPA C9 COPS9 CPB2 CPS1 CYP2C8 CYP2C9 CYP3A4 CYP3A5 CYP4A11 CYP4F3 CYP8B1 ELOB EPCAM F9 FBP1 FTCD G6PC1 GNMT GPT GPX1 HAMP HGD HMGCS2 HPD HPX HSD11B1 IGF2 LCN2 LTB LY6E MASP2 MAT1A MT-ND4L MT1H NDUFB1 NNMT NTHL1 PAH PCK1 PIGR PON3 RACK1 RCL1 RIDA RPS17 SAA2 SAA4 SDS SELENOP SLC13A5 SLC22A1 SLC38A4 SLPI SPINT2 SPP2 TAT TDO2 TRIR TTC36 UQCR11

Column: 13402_2025_1147_MOESM5_ESM.xlsx-Table_S3_4_C2-gene
Genes (84): ACSL1 ACSM2A ACSM2B AOX1 APOA5 APOF ATP5F1B ATP5F1D ATP5F1E ATP5IF1 ATP5MC1 ATP5MC2 ATP5MC3 ATP5ME ATP5MF ATP5MG ATP5MJ ATP5MK ATP5PD ATP5PF ATP5PO BCHE C1R C1S C9 CFI CIAO2A COPS9 CRP CYP2B6 CYP2C8 CYP2C9 CYP3A4 CYP4A11 CYP4F3 CYP8B1 DHCR24 ECHDC2 ELOB F9 FTCD GPX1 GSTZ1 HAMP HAO2 IGF2 IL1RAP KIF22 MAT1A MFSD2A MICOS10 MICOS13 MT-ATP8 MT-ND4L MT-ND6 MT1F MT1H MT1M MT1X MTLN NDUFAF8 NNMT NTHL1 PLAAT3 RACK1 RIDA RPS17 SAA2 SAA4 SELENOH SELENOK SELENOP SERPINF2 SLC22A1 SLC25A47 SLC39A14 SMIM26 SOD2 ST6GAL1 TAT TLCD4 TRIR TSKU TTC36

Column: 13402_2025_1147_MOESM5_ESM.xlsx-Table_S3_5_C3-gene
Genes (100): AKR1C3 ASPM AURKA AZGP1 BIRC5 CALM2 CCDC34 CCNB1 CCNB2 CDC20 CDCA3 CDK1 CDKN2A CDKN3 CENPF CENPK CENPM CENPN CENPU CENPW CENPX CKAP2L CKS1B CKS2 DBF4 DEK DEPDC1 DHFR DTYMK DUT DYNLL1 ECT2 EZH2 FAM111A FAM111B FEN1 H2AX H2AZ1 H2AZ2 H3-3A HMGB1 HMGB2 HMGB3 HMGN2 HMMR ITGB3BP JPT1 KIF20B KNSTRN KPNA2 LSM4 MAD2L1 MCM4 MCM7 MDK MKI67 NCAPG NDC80 NEK2 NUDT1 NUF2 NUSAP1 PBK PCLAF PCNA PHF19 PPIA PTMA PTTG1 RAD51AP1 RAD51C RAN RANBP1 RFC4 RPA3 RRM2 SGO1 SKA2 SLC25A5 SMC2 SMC4 SNRPB SPC25 STMN1 SUMO2 TK1 TMEM106C TOP2A TPX2 TROAP TUBA1B TUBB TUBB4B TUBG1 TYMS UBE2C UBE2S UBE2T VRK1 ZWINT

Column: 13402_2025_1147_MOESM6_ESM.xlsx-Table_S4_1_Final_signature-StepCox_forward_Ridge
Genes (5): CCT5 CCT6A CTSA HSPA6 SPP1

Column: 13402_2025_1147_MOESM6_ESM.xlsx-Table_S4_2_Distinct_signatures-symbol
Genes (229): ACAT1 ACLY ACSL3 ADH1A ADH1B ADH4 ADPRS AIRE ALDH5A1 ANG ANGPT1 ANXA2 ANXA5 APLN APOBEC3A APOBEC3B ATP6V0B BAK1 BAX BDNF BEND3 BIRC5 BMAL2 BMF BOP1 BSG BST1 C16orf54 CA9 CAD CARS2 CASP1 CASP4 CASP6 CASP7 CAT CCL20 CCL21 CCL5 CCN1 CCT3 CD79B CDCA8 CDK4 CDKL2 CDKN2A CENPA CENPE CFHR3 CHEK1 CHMP4B CLEC3B CLN3 COLEC10 CTSA CXCL6 CYP2C9 CYP4A11 DAP3 DAW1 DCK DCN DDX3X DHX9 DNASE1L3 DNMT1 DNMT3A DUSP1 EGF EHHADH EZH2 FADD FAM110D FANCI FBLN5 FLVCR1 G6PD GAS2L3 GBA1 GCLM GP1BA GP6 GPD1L GPRIN1 GPX4 GSDMC GSDME GSR GSTM5 GSTZ1 GZMA GZMB HADHA HAGH HAVCR1 HDAC1 HDAC11 HEXB HK2 HMGB2 HMOX1 HOXA10 HOXB4 HPN HSPA4 HSPB8 IGF2BP3 IL17D IL18 IL6 ITGAV KDM1A KDR KIF20A KLRB1 KPNA2 LAPTM4B LARP1B LCAT LCMT1 LDHA LGALS3 LILRB1 LIN28B LIPT1 LOX LRPPRC MAPK3 MAPT ME1 MED10 MED22 METTL14 METTL6 MEX3A MRPL9 MTHFD1L MYBL2 MYCN NAT1 NDRG1 NLRP4 NLRP6 NOD2 NPC1 NQO1 NR0B1 OGG1 OSGIN1 P2RX1 PABPC4 PAEP PBK PDCD1 PDE2A PDXK PER1 PFKFB3 PGF PIK3R1 PIK3R6 PLA2G4F PLCB1 PLCB3 PLCB4 PLCG1 PLCG2 PLPP1 POLR1G PON1 PPARGC1A PPAT PPP1CB PPP1CC PPP2R1B PPP2R5B PPT1 PRKCD PRKCQ PTRH2 PZP RBP2 RIPK2 RIPK3 RNF17 RNFT1 RRM1 S100A9 SAT1 SCAF11 SELP SELPLG SEMA3F SERPINA1 SGCB SKP2 SLC1A5 SLC1A7 SLC22A1 SLC25A28 SLC27A5 SLC7A11 SLCO2A1 SMG5 SORT1 SPINK5 SPP1 SQSTM1 STMN1 SUZ12 TLR4 TMEM74 TNFRSF11B TOP2A TP53 TPX2 TREM2 TRMT6 TRMT61A TRPC4AP TRPM1 TRPM6 TTK TXNRD1 TYMS UCK2 UGT1A5 YTHDF2 ZC3H13
